Gene lists read by software from the paper's tables and supplementary files (Rummagene). Names were converted to human gene symbols, whatever the organism studied; row order is not kept.

Genes (30): ACY3 APOC1 CDKL2 DSC1 DUSP6 FBXO16 FGF8 GOLGA8R H3C11 HIF3A HSPA6 IL10 IL36A INSL6 IQSEC3 ISG15 KAZN KLHL30 LAMB4 LVRN MS4A5 MTMR11 OR5B21 PABPN1L PDE6A SIDT1 SKOR2 SOX30 SPESP1 TSPAN1
Column: 12885_2025_14173_MOESM2_ESM.docx-1-Name

Paper: PMC12042503
